Paper: PMC7851599
Source: Rummagene, which extracts columns of genes from supplementary tables. Genes are given as human symbols even where the study used another organism, and not in the table's order.

Column: etm-21-03-09673.nxml--Gene_symbol
Caption: ≤logFC ≥1.0, and P≤0.05 (5% significance level) were used to short-list DEGs in BPH. **Table II**  List of differentially expressed genes in BPH and predicted scoresZNF3ACSF3FGL1PMS1FOXP2AGR2RNF135HECTD4BAZ2BNCAPD3PDK4ADAMTS1CDC45FOLH1CXXC4KCTD13ARHGAP42TEAD1COL12A1EDRF1IGFBP5BACE2TF
Genes (23): HECTD4, ADAMTS1, IGFBP5, FOXP2, PDK4, FOLH1, TF, COL12A1, FGL1, RNF135, CXXC4, BAZ2B, NCAPD3, ZNF3, EDRF1, KCTD13, ACSF3, AGR2, TEAD1, PMS1, CDC45, BACE2, ARHGAP42
